Paper: PMC8967864
Source: Rummagene, which extracts columns of genes from supplementary tables. Genes are given as human symbols even where the study used another organism, and not in the table's order.

Column: 41467_2022_29353_MOESM3_ESM.xlsx-Suppl_Data_1A-Unnamed_1
Caption: MLC**1**  Supplementary Data 1
Genes (115): RAC2, HLA-A, SDCBP, OAS3, DUSP1, CXCL10, HLA-C, RSAD2, NCF2, ICAM1, IL1RN, TLN1, NFKBIZ, LCP1, LAPTM5, G0S2, PABPC1, SOD2, APOL6, AQP9, H3-3B, ACTB, HLA-B, UBE2L6, FTH1, ACSL1, SOCS3, B2M, SLFN5, GAPDH, SRGN, DIAPH1, TNFAIP2, RPL13, FTL, EFHD2, FYB1, ALDOA, SAMSN1, FLNA, TPT1, NAMPT, RPS2, RNF213, IFITM3, EEF2, MCL1, SERPINA1, ANKRD22, STAT1, EIF1, IRF1, TNIP1, MARCKS, VASP, TMSB4X, RESF1, NBN, TAP1, RPS15, CCNI, YWHAZ, LCP2, CD53, IFITM2, TXNIP, EGR1, CD74, TNFAIP3, ACTG1, UBC, RPL18A, LYN, PLEK, SAT1, NINJ1, EIF4EBP2, TAGAP, FCGR3B, MNDA, MXD1, ITM2B, CYBB, PPP1R18, WARS1, PIK3AP1, GLUL, IFIT2, IL1B, CXCL8, PNRC1, RGS2, MOB3A, CSF3R, HLA-E, RACK1, ENO1, TSC22D3, IFIT3, PDE4B, PSTPIP2, S100A9, LRRK2, LITAF, JUNB, NFKBIA, ZFP36, RPL13A, RPS9, GBP5, EEF1A1, GBP4, DAZAP2, PARP14, CCL3L3

Column: 41467_2022_29353_MOESM3_ESM.xlsx-Suppl_Data_1B-Unnamed_1
Caption: MLC**1**  Supplementary Data 1
Genes (91): TNFAIP2, ITM2B, SLFN5, MXD1, ZDHHC18, SAT1, RESF1, CXCL10, PARP14, EIF4EBP2, ALDOA, GBP5, IFITM3, TAP1, IFITM2, TNFAIP3, SBNO2, LYN, EFHD2, LCP1, S100A9, SP100, CD53, FYB1, APOL6, TAGAP, DUSP1, CCNI, IFIT2, HLA-A, ZFP36, IRF1, ANKRD22, GAPDH, SOCS3, PML, MARCKS, SDCBP, TXNIP, WARS1, STAT1, LITAF, B2M, IL1B, NFKBIA, NFKBIZ, TMSB4X, IFIT3, IL1RN, RAC2, ACSL1, PABPC1, EEF1A1, ENO1, HLA-E, CXCL9, NAMPT, FLNA, SHISA5, NBN, EEF2, NCF2, UBC, PSTPIP2, HLA-C, ACTB, UBE2L6, GBP1, PPP1R18, FTL, RNF213, G0S2, VASP, CD74, PIK3AP1, ACTG1, KLF2, PLEK, CXCL8, PNRC1, LAPTM5, HLA-B, SOD2, RPL13, GLUL, FCGR3B, GBP4, SRGN, FTH1, H3-3B, MCL1

Column: 41467_2022_29353_MOESM3_ESM.xlsx-Supp_Data_1C-Supp_Data_1C_List_of_genes_used_to_for_prediction_of_TB_vs_ONI_in_the_7_gene_and_4_gene_classifier
Caption: MLC**1**  Supplementary Data 1
Genes (6): GBP5, NFKBIA, TMSB4X, FTL, ACTB, EEF1A1

Column: 41467_2022_29353_MOESM3_ESM.xlsx-Supp_Data_1C-Unnamed_1
Caption: MLC**1**  Supplementary Data 1
Genes (7): ACTB, TMSB4X, FTL, EEF1A1, SOD2, GBP5, NFKBIA
